Paper: PMC12372286
Source: Rummagene, which extracts columns of genes from supplementary tables. Genes are given as human symbols even where the study used another organism, and not in the table's order.

Column: 13148_2025_1956_MOESM1_ESM.pdf-0-Unnamed_0
Genes (20): ALKBH1 ALYREF CDK1 DHODH DNMT1 NOP2 NSUN2 NSUN3 NSUN4 NSUN5 NSUN6 NSUN7 RRM1 RRM2 TET1 TET2 TET3 TYMS UMPS YBX1
